Paper: PMC2783620
Gene lists read by software from the paper's tables and supplementary files (Rummagene). Names were converted to human gene symbols, whatever the organism studied; row order is not kept.

Column: nihms138250.nxml--Gene
Caption: We also analyzed the splicing of six additional introns with the results summarized in **Table 2**  Time required to splice introns of different sizes and typesUtrophinEphrin A5OPA1ITPR1CTNNBL1KiFAP3SLC9A9IFT80
Genes (5): ITPR1, OPA1, CTNNBL1, SLC9A9, IFT80
